Paper: PMC4716612
Source: Rummagene, which extracts columns of genes from supplementary tables. Genes are given as human symbols even where the study used another organism, and not in the table's order.

Column: v1.xml-Table_1-Gene
Genes (5): FNDC5 GAPDH IGF1 NFE2L1 TFAM
